Paper: PMC10858511 (part 2 of 2)
Gene lists read by software from the paper's tables and supplementary files (Rummagene). Names were converted to human gene symbols, whatever the organism studied; row order is not kept.

Column: 12967_2023_4821_MOESM2_ESM.xlsx-HepG2-3-Gene
Genes (2148): UBE4B EMC1 TRAPPC1 CDON AXIN2 SPCS1 ACTR2 TOP2A RPS4X EEF1A1 KAT2A DRG1 ASTN2 PBK SLC38A9 NPRL3 CRLF1 PHB2 DOCK7 PRPF40A SRPX2 RPS17 TTI1 BCS1L NANS OVCA2 ALDH1B1 PAPSS1 NELFCD TCP11L2 UQCR10 CLTC ABT1 WEE1 IFT81 NEU1 OSMR CALR SEPTIN2 TYW1B PIAS3 ECD WRNIP1 SPRYD3 SEC61B PTOV1 RPL18A GMDS PHF19 XRN1 CCNH PSMB1 ITGB1 CORO1C SF3B1 UFD1 COMMD3 PPP5C ODAM KIF14 ARHGAP11A AUP1 ERO1A BMS1 EIF2AK3 NDUFB11 SLC6A14 HAL SEC23A WDR18 FOXO1 ATP5F1B MRPL20 ESS2 MSTO1 DKK1 SPINK5 NCOA4 ZNHIT3 SNX5 TIPARP DENND6A ABHD3 RMND5B ZNF593 EIF2AK2 ATP6V1C1 WASHC5 AFG3L2 NPC1L1 NECAP1 MMP15 CRAT SUN2 RPS7 SSR4 ARRDC1 LOXL4 TULP4 KANK1 SAPCD2 COX6A1 ALKBH7 PARP12 RIOK1 RNF20 RPS15 APC NFIL3 TMEM43 BDH2 WDR36 PSMB7 PHB1 ATAD2B ATP5ME CARD10 EP400 FAM120B PMPCA DSG2 HIP1 ECHDC1 NCOR1 S100A16 INVS VRK1 CDC25C ANKHD1 PLP1 USP10 FAAP20 TPI1 ATR ATP5PB CPLANE1 ID1 PEX5 MRPL49 DST PTBP3 ATP6V0C PLAGL2 DYNC1I2 UNG EDEM1 DLK1 LCOR TMEM245 RPS19 C2 PLP2 HNRNPA3 SPTLC2 AHCTF1 RAB36 SRA1 TNFRSF21 GPAT3 SLC27A4 KGD4 MARCHF7 RPL27 TUFM PYCARD POGLUT3 POLR3E PRDX2 RABL2A DDX3X SLC38A5 CFB CCNI FDFT1 HSP90AA1 VDAC2 XTBD1 NOMO3 NDUFA8 AMZ2 DAB2IP CCDC82 SNRPD2 LRRC58 SEZ6L2 MSH2 KIF13B NBPF19 MAN2B2 SKAP2 RNF103 HLA-B GYG2 AZGP1 PABPC1 IDE CAT DSP PROS1 STARD7 CHPT1 AMOTL2 KYAT3 ATP5MJ RPL34 KLHL12 NUP98 CTBP2 VIM RTCB KDM1A KRT10 ABCG2 C15orf40 NUP93 GMNN NRDC ANXA7 CASP1 FOXP1 GTF2H5 EDC4 MID1IP1 HSD17B2 ITGA2 ITGAV HSPA8 IGF2BP3 VCP FANCD2 BFAR NMD3 ABCB1 NDC80 WDR12 SMLR1 MYH9 LYNX1 DYNLL1 ODC1 SPG7 RBBP7 SULT1A2 SESN2 RPS5 PFDN4 ACOX3 JMJD1C TTL ATP5MC1 SRP14 H1-10 PATJ H2BC5 LPCAT3 PHAF1 MT-ND6 SERPINA3 UBR5 GAA UBP1 CDC27 FREM1 ASPRV1 FUBP3 ZFPL1 ORC2 EIF3L GAPDH PRKDC TOMM6 RAB3GAP1 NTMT1 RNASE7 PCBP2 TRIM27 PCK2 RPL35A EIF3M PRDM16 EVPL MRGBP TNRC6B CHST6 KAT8 PARP14 ELOA AXIN1 SEC24D ZBED1 TNS2 PPP6R3 DLST KCTD3 GAMT EIF3CL PGAM1 ARHGAP12 INO80 MTREX RASAL2 PIGS TRIM45 MTA3 ATXN1 URB1 SMARCB1 CHEK2 SLC2A9 MCMBP SCD MATR3 COX4I1 PRMT1 FBXO25 PPP2CB ACOX1 ASH2L HNRNPA1 FGGY MYO1B TBC1D24 TMEM141 S100A4 PET100 CRYZ SH3TC1 EXOSC7 SC5D SP5 PFN1 RPS3 HIKESHI PSME3 SNRPD3 KRT9 MPC2 RDH13 USP48 S100A9 MAN2C1 DCTPP1 ASCC3 KLHDC10 DNAJC10 UPF1 ISOC2 PUF60 DYNC1H1 TUBB3 OSBPL10 NCAPD2 TCAF1 TCF25 KIF2C MYL6 CCDC169 CIZ1 NDUFB4 SQLE EIF3I MADD GPX3 MBNL3 VPS39 RPL39 STAT6 RPL13A TNS3 CDC37 MRPL43 AP3M1 CCNA2 MAT1A SNAPC1 SERPINB3 UROD BLTP2 ALPK2 EIF2A PLEKHM1 MNS1 KBTBD6 UHRF1 SRSF9 BRD8 ZNF675 CSTF3 CAPZA1 CLIC4 DPEP1 KDELR2 DCTN3 ATP5MK ATG16L1 FNDC3B CLEC16A FKBP4 MAN1A1 PCBD1 SETX MARCHF5 SYNJ2 NOL9 PUS7L MYC SAE1 CRYBG1 DACT2 CSTF1 AP5Z1 WDR59 LONP2 S100A1 ACSL6 PLRG1 AKAP11 SLC7A11 S100A12 SURF4 SCARB2 LRRC59 NAE1 MFSD8 ENO1 BTG2 RNF114 MPC1 S100A7 FDPS EPS8L2 CDSN HMGB1 TCF3 KLK7 ZNF280A DPP4 CUBN PKM YWHAZ KRT1 NUDT22 FUCA2 ASAH1 DICER1 PARD3 GNL3L PARK7 CKAP5 HSPH1 SEC23B NRBP1 ORC3 FCF1 VPS13B LRRC1 CYFIP1 TSR1 POLR3A PARN LGALS7B ERBB3 RNMT ZNF518B RBMXL2 PSMD1 CCNE1 CUL3 SCAF11 SLC16A1 ANAPC2 DPY19L4 YJU2B CFI AGL DOCK1 GNA13 TAF15 WDR43 UBE2Q1 EEF2 YIPF4 APOA2 RAB1A RBM14 AP3D1 FOXRED2 EIF3H PRR14L RALGAPB ARCN1 WDR24 DDX27 ANPEP MIER1 EIF3A CEP76 MAPK3 SERPINB4 VMP1 NUP188 HDAC11 APOA1 BRWD1 HP1BP3 PARP4 TRMT1 CCT6A RPIA MTHFD2 RPL3 DSC3 NOA1 EARS2 UTP25 MCM4 VPS53 TARS1 NEMF PRPS2 EIF3F HEXB KRT15 YME1L1 RPL36 CCT5 RCE1 TMEM70 RPL22 PCBP1 ZFR PKN1 CNOT11 UTP18 LDHB FLNB CAPZB HM13 GEMIN4 CST6 MAN1A2 POGZ RYR2 KDELR3 TTC13 B2M CYP27A1 NOP56 PGK1 ILF2 ITFG1 SLC28A1 ASH1L LIG3 CCDC59 H2BC17 PPP1CA ELOVL1 GRB2 DPYSL2 DFFB AGPS ELP1 LONP1 PROC NEFL THADA MIX23 DOT1L PSMG4 WTAP MRPS26 DHX15 PRRC2C RIPK4 PLCG1 CRLS1 RICTOR COG4 HNRNPUL2 NONO NME2 RPL7L1 POLA1 CENPB GNAS COMT SLC4A7 DGUOK SYMPK RPS12 NDUFB8 FLG RPS11 PYGL HAUS6 HSPA1A GOT2 MKLN1 RPL17 LRRC42 DNAJC7 DDX3Y ABHD13 COPZ1 SEC61A1 CLPTM1 FBXL4 MBLAC2 FTSJ1 AURKB ARHGEF35 NCAPH ABCF3 ALG3 CPT2 PIKFYVE SNRNP200 RAB25 MAGEF1 RPS2 DDB1 AP2S1 GPS1 PPP2R2A SET UGGT1 SLC38A10 FADS2 SFN ZNF518A PRPF6 TRAM1 VPS26A EWSR1 FLVCR1 MYO9B PTK7 DLGAP5 BIRC6 UGT2A3 ERLIN1 DLG5 CAVIN2 PPP1CB WDR19 RPL15 SLC5A6 ATAT1 ITPR2 HAT1 NUP133 ZNF280C ORC5 ETV4 RETSAT LTBR STAT1 HNRNPA0 SLC1A5 SRSF10 NFE2L3 RNF123 CREBBP MRPS23 FKBP3 CRYL1 EIF4E MED23 INTS13 BUB1 PDIA3 RANGAP1 ZNF98 H3-7 EIF3K PEX3 PEA15 METTL9 ATPAF1 RFX7 SSR1 ZSWIM9 IQGAP1 IFT38 THOC2 PDHA1 TTC27 AKR1C1 PRDX6 NUDC AFF4 DDX47 SHMT2 PRNP BTBD3 ANKRD12 PSMB2 NLN PSAT1 SHKBP1 PDCD11 FUBP1 NDUFA12 ZNF684 ROCK2 S100A8 PMF1 TTC21B ATG101 MYO1C GLTP MRPL11 POLD2 CEBPZ GPX2 INTS11 FN1 SCN8A APOF PNO1 PAH HACD1 CCNE2 PSMD7 NAPA COG5 AGTRAP SGK1 DCTD RACK1 MOV10 TRIM26 CTNNB1 TMBIM6 BCAM TIMM10 DNTTIP1 PTPN9 AK2 PIK3CD PLIN2 RASL11A TMEM9B HSD17B4 TUBG1 DYNLRB1 TOMM5 CCAR1 SERPINB5 ZNF24 SACK1D DIP2B C4A MGRN1 EIF4G1 PCNA SUCO DOP1B EID2B PIP4K2C CIDEC ATP6V0D1 SCAF8 PPP2R5C STK17A GAS2 TBC1D13 APOL1 RPL38 HMGA1 ITPR1 DAZAP1 LCMT2 ADH1A RPL7A TRMU MT-ATP6 ANKAR CLDN1 DDIT4 TONSL LYPLA2 ZMYM2 CUEDC2 KANK2 ALS2 ARMC9 COPB2 CASP4 FBXO17 TNFRSF19 NPC2 HNRNPF IQGAP2 SNRK FTCD NR0B2 KRT6B CCNB1 TMEM9 CUL2 EIF2AK1 SNRPG POC5 TMEM181 POLR2K COPG2 TRIM37 SDF4 RPL30 RNASEH2C CPA4 KHDRBS3 EZR ACADVL TBX3 SMG1 TOP1 MAGED2 INTS14 XPO1 ABCD3 ADGRG6 NFE2L1 GMPR ODF2 HSPD1 VPS13A DCAF5 SETMAR ILRUN FABP5 B3GNT2 BAIAP2 APOC2 SLC25A3 UPF2 PSEN1 USP11 CLSPN UGDH UCK2 HSP90B1 VIRMA H4C16 CDK7 MFN2 HNRNPR EPS8 KHDRBS1 MIGA1 STOM FERRY3 G2E3 A2M GMPPA HAUS7 RNPEP ANKZF1 PPP6C BSCL2 TIMM17B NBEAL1 VAC14 SPTBN1 SESN1 SNTB2 AZIN1 H3C13 PDS5A TATDN1 RIC8A HDAC2 PASK C4orf33 NELFA ARF5 GNB5 RTN4 UCHL5 MCRIP1 KRT18 HS2ST1 NOC4L GREB1 ABCB10 ABCC2 TFPI PPCS DSG1 NKD1 APOBEC3B SDHB TNFRSF10D CHST14 PGM2 ABCA2 BRAT1 MPP1 DHCR24 FNBP1 CHCHD6 HSPBP1 XRRA1 KIAA2013 NDUFV2 DYRK2 IFT70A RNF111 EP300 LIG1 F2 HDLBP TRIM16 ABCC6 AHSA1 YY2 SYNCRIP PCSK9 XPO4 RPS19BP1 GLUL TXN CCS DUS3L ADCK1 DEGS1 ANKFY1 DNMT1 RALGAPA2 MRPL41 COX7B VWA1 EEF1AKMT4 TAF1 MAN2B1 ACSL4 SPOP KLHL27 CIP2A MAU2 MEN1 ARFGAP3 TRAPPC9 ACTR10 PLPP1 COX14 NIPSNAP2 CAMK2N1 F7 ATP9B MTCL2 METTL8 SMS RSL1D1 MRPL28 PIAS2 DHX38 DDX24 MBTPS2 VCF1 USP7 LLGL2 G3BP2 TOPBP1 CCT7 MELK AP2B1 S100A6 HNRNPM PDIA4 SRC KLC2 ATP5F1A ACTR1A MTCH1 TMBIM1 HERPUD1 ANKH SMARCC1 STAT2 CKB TMEM18 JAK1 FBXO38 RRBP1 FARS2 EBPL TLN1 KDM3A HDAC10 DCAF13 MED8 UNC93B1 WASHC1 NDUFB5 HMCES CACNB4 SGCE DUS2 CLCN7 DUSP14 PATL1 MRPL23 BLOC1S4 CAD HNRNPH1 NDUFC2 BZW1 LMNA TSPYL2 GRK3 POLR2H EXOC6B CTDSPL2 YTHDF3 CEBPA PSMA7 DRC10 EPPK1 COX6B1 SLC1A4 KDM2A RPL10A SEM1 MAP4 RPS29 KIF5B KLHL24 UNC119B SHISA5 RTKN2 KLHL5 C1QBP NBR1 ADAT1 AMFR WDR1 FCGBP GPN1 DONSON ARPC5 ATG9A TTC14 APOH COPS8 NECTIN1 CAPRIN1 DYNC2I2 YIF1A GM2A ANGPTL8 SLC12A4 ELAC2 LRIG3 TMED9 PSMC5 SHBG VPS4B ACTB HSPA4L UQCC6 NIPSNAP1 SLC13A5 METTL16 CCT3 TIMMDC1 DQX1 LRRC8E STAT3 APAF1 TRIM23 SMARCA5 ANKS1A PRDX1 TRPV4 IVNS1ABP QARS1 ITIH2 TUBB CHORDC1 FTL KIAA1549 POLA2 AKAP1 PITPNB PNP PDCD6IP KIF11 GOT1 IL4R GRK2 EPAS1 DHRS1 SLC2A6 CHCHD1 TBC1D8 PIGT GPN3 TTLL4 ACSL3 H2AC20 SEC24A SOAT2 SHOC2 MAPRE1 SLC7A5 SEL1L3 EIF3D FLOT2 NOL11 DDX5 CKMT1B MRPS7 AFDN HNRNPUL1 CLN5 DCBLD2 RAD50 CDC42 ARPC4 IPMK MRPL13 GPX1 KARS1 SERPINA4 MT-ND2 ENTPD2 TANC1 GNA11 TRIM15 COX6C PKMYT1 TPP2 SPPL2B SERPINB12 PGGT1B HK2 DNAJC5 CTSA RPL5 UBA1 NT5DC1 SEC23IP ASAP1 ETNK1 MDN1 SLC12A6 EXOSC6 H2AC21 MRPL18 HGD RIDA ALDOA PRR12 UCKL1 NQO1 ATP5PO FBXO22 LRPPRC MARCHF6 RBM3 BUB1B XRCC5 DDX6 APOB MRPS30 KLHL23 ZFYVE26 BCAR3 SINHCAF PTBP1 HKDC1 PRPF3 SNX7 LAMA5 NADK IFIH1 DARS1 RTL8C CLDN6 CCNJ METTL26 ATG7 CANX ORC4 SLC47A1 KIF1B PSMA6 GSTA4 ESRP2 UNC13D PFDN5 POGLUT2 ATL2 RPL23 PPIA RPN2 TRIP13 ASNS SLC38A7 CCDC121 NHERF1 NOP16 GGH IQGAP3 HNRNPA2B1 PKP3 NT5E CEP44 MOAP1 HMGCR RNASET2 AURKA PSMD6 TFG ZNF254 GSTT1 GRAP SLC39A14 IGBP1 SLC4A11 PLS1 TASOR GALM GSR EPS8L1 COA3 CCT2 POLR2J2 FAU SRXN1 TP53 CYP20A1 NUCLEOLIN CMTR1 TENT2 VARS1 KCNQ3 PLD1 AMD1 DUSP9 PIP DKC1 CIAO2B ORAI3 GADD45A IDI1 SNRPB2 URGCP HRNR TRMT112 BCL6 SLC25A32 IFI30 KRT2 OGG1 ATXN2L APOBEC3F ZMYM4 SERPINA7 ABCC3 RHOBTB1 TRPV6 HSPA5 RRN3 ARHGAP35 CEP250 SFPQ MCM5 SDCBP ARL17B MSMO1 SNRPC PDCD6 VPS51 ACO1 CDS2 UTP20 MANEA ING5 ZSWIM5 SORL1 HBA2 HNRNPU IKBIP PHF3 PSME4 AJUBA FRG1 AK3 MYO18A COX7A2L ABCA1 GSAP RPA3 ECPAS NUP160 MCC VPS35 RUSF1 APOC3 IGSF1 TRIM44 MGMT THAP2 SIN3A SSRP1 LEMD2 PYROXD1 ADI1 RBM34 FUS USP13 CPSF1 SLC23A1 PSMA5 MRPL30 OGFOD2 EEF1G CHMP2A LCN15 CIT MRPL50 RUMY1 LIME1 TBX15 ERGIC3 RPS10 DUSP6 ACTA2 COPB1 PTK2 GYG1 KDM5B COPE ARMC1 BLMH HNRNPH3 BBS1 CIRBP GGCX PRKCI HIF1A ATXN10 GRN SNX4 KAT14 HIF1AN TRIM28 FANCI RCN1 MRPL1 PLK1 APOL2 COPA HEBP1 ATM KRT19 CLYBL KDM5C FH ATP5MF ZNF486 ACTR3 NOL10 ALG8 CAMTA2 IRAK2 PJA2 HDDC3 ZNF414 HMGCS2 YBX1 ASB4 CALML3 ECE1 PCCB TARDBP HTT ITGAM ANO6 TENT4B AIFM2 TGM3 TOR3A SBF1 ZYG11B C3 SDHC MIMS1 WDR6 RPL13 DMKN PRPF19 LSM7 ATP5MG DROSHA PARPBP KPNA5 MYO5C PIPOX MT-CO2 RPL31 TUBA3C PLEKHB2 CSNK2A1 LRP1 POLR2B NAXD PCYOX1 SLC6A6 TTN TJP2 FNDC3A PBRM1 KLHL11 VPS13C PRDM4 BLOC1S1 BCAP31 FN3K COASY DEPDC7 SYNGR2 ELP5 CWC22 GLMN TRABD RPP21 RBM28 ATP5PD PHGDH RAB11A PPIB GTF2I BUB3 NPM1 RHOBTB3 SF3B3 BAIAP2L1 TMEM97 CUTA MTX1 GNS ZMYND11 DIDO1 UBR4 AHCYL1 ZC2HC1A ANP32B DCD KDM5A PRC1 ELP2 ABI2 ANKRD17 MIA3 SHPRH RPS3A AIMP2 CNOT1 NDUFS5 GLT8D1 TOMM22 MRPL54 RPL14 SRGAP2 RPS20 ABHD2 CUL7 DSC1 CDC34 NEU3 ARL14EP SAMD8 EHD1 EEF1E1 HNRNPDL PDCD5 DHX29 SCOC RPS13 SLC26A6 MT-CYB ALYREF S100A7A VAT1 MSH3 VAPA TIA1 TMEM128 RHPN2 GRHPR IFT172 GTPBP4 PSMC4 AP5S1 PFDN1 PRXL2C RCBTB1 ZNF724 SELENON SCAP SDCCAG8 C5 ALG9 UQCR11 SHCBP1 TNRC6A ITCH CLPB PSMD13 CALM1 CLUH PLXNB2 SEC31A WDR35 RPUSD2 MIF ITPR3 TXLNA CCDC51 ENPP1 PPM1G DHX33 RPLP0 OGT COX11 ASPM LARP4B SLIRP CCNJL HSDL1 GARS1 COXFA4 KTN1 PIK3CB NUTF2 PSMA4 DNAJC19 ZNF451 AOC3 MARCKSL1 FLG2 RER1 HNRNPC TAF2 H1-4 SEPTIN9 RAD23B CNDP2 SARNP CSE1L CCND1 HERC4 NDUFA5 AIP FYN BABAM2 PLOD2 GTF3C1 TACC3 TRIM24 CRAMP1 PLA2G15 SND1 ZBTB7B PON3 GPI RPL23A FOXN3 AP1M1 SPAG7 SPATA3 PIGU YIF1B TCF4 ADAM10 SLC23A2 CELF2 LITAF RPS6KA3 NAA50 SLC17A9 BNIP3 RPS26 FBXO36 MYLK ORM2 CENPN VWA8 SUPT5H SRPRA ID3 GPAT4 CFL1 POLR2A SEC61G TEP1 MGST1 DHX8 AAAS AGRN PPP1CC CCDC93 MRPL15 LPCAT1 GINS1 SLC38A6 RPS8 H2AC8 NKIRAS1 ITGA6 KIF7 ARHGEF18 STXBP4 POLR2D HLA-E CSTB SHQ1 TRPC4AP SRRD SERPINA12 SRP9 DAPK3 FBXO31 DBI LYSMD1 ENC1 COX7A2 CYP4F2 PLOD1 KLHL6 ATP5PF ICE2 TAOK2 GALK2 TBCK FCSK TF COG1 FBXO2 MRFAP1L1 HUWE1 APLP2 TOMM7 TMEM209 UBIAD1 AVL9 UBR7 NEDD9 IP6K2 NDUFB6 PAICS CDC23 CCND3 ECI2 SLC25A4 MCM3 CYP2W1 PPCDC TSEN34 ESYT2 ZNF3 CYP51A1 NF1 FLII UEVLD RASSF1 MSH6 CTNNBL1 STXBP3 BPIFB2 SERPINA6 A1CF MORN1 HBB NR2C1 SSR2 SEL1L MAEA BAZ1B GALNT2 PEBP1 NDUFA3 THOP1 HSPA9 SUV39H1 EHMT2 GGA1 IARS1 UBA52 FXR1 RARS1 ERMP1 SDAD1 POLE COPG1 MINPP1 UTP11 TRUB2 KRT17 UBAP2L BCAS2 CYP2S1 DAP3 KIF1C SQSTM1 NR4A1 PRKAR1A TBC1D9B PC ARHGEF28 USP8 HAUS1 SF3B6 PI3 MOCOS DHX32 TRIP4 RPLP2 NGEF RAB5A KHK CASP14 CLCN5 FASN CLASP1 ETFB RPL6 SUOX ARHGAP1 PET117 MCM10 TMEM147 UQCRHL DZIP3 RPL7 CENPF RPS28 NFIB AKTIP SAMM50 PREX2 RPTOR MRPS17 FOXJ1 TSG101 YWHAB METTL14 MYO1G AHSG BCCIP CLK3 HPS3 SPEN WASF3 TTC38 VDAC1 ELAVL1 CCNB2 LDHA BTD CHM AMN1 RPS18 CDK4 RPN1 AGT MX2 SEC14L1 CD109 RPS16 PNPLA2 ACD MTMR6 HSPB1 PERP TRAM2 TSC2 TIMM13 TMED2 H2BC18 CISD1 RPL19 HSF2 CHN2 SGSH ERRFI1 SLC25A46 MOB1B MYL12B DDOST ATP1A1 LGALS3BP CPT1A H2BC12 PTPRK ALG12 MCCC2 MED18 F11 CRABP2 BBS4 AHNAK ZNF383 ANK2 SEC62 EXOC6 EFCAB11 IL6R NGRN NCOA7 CSN1S1 KYNU MYADM S100A14 ALPK1 KLHL26 ATIC NDUFA2 OAS3 GNB1 GTF3C2 MPHOSPH10 ORMDL3 RPL26 ASB1 PDXDC1 MAD1L1 FBXW11 SMC5 CRYM IFT52 EXOC7 SBSN GHITM UBE2C SPATC1L SLC7A2 SUFU PRR11 CSN2 EXOSC2 VPS37A BHLHA15 BAIAP2L2 DDX21 FAIM MTOR PHF20L1 MOGS MARS1 CALML5 HMMR CDC25B BHMT MOGAT2 MTUS1 AKR1D1 OGFOD1 UBR2 RPL35 SF3B2 MAL2 SYTL2 HDGF TXNDC16 SYNE2 POLL TYMS PSMF1 SPCS2 S100A11 CEP57L1 CIDEB KRT14 KLHDC3 APP BRAF PICK1 MALT1 SRP68 TMEM256 ZMYND8 CPD FAM120A ARAP1 CHRNB1 ACSS3 CPQ MED12 PSME1 IST1 HNRNPK FEM1C FANCM AK4 AQP3 RALA TUT7 HNF4A PTBP2 IMP3 PTCHD4 EPHX1 RPSA TYMP SF3B4 KRT5 CEP89 GPC6 COX8A ABCB6 NT5C2 SUPT6H PATZ1 HDGFL2 ENO2 NT5DC3 ATG3 POLR2C MRPL19 IDH3A ANXA5 LACTB TBK1 BOP1 BLM EXOC2 CAVIN1 CFLAR GSTP1 PPP4C RIF1 FAM177A1 IL6ST SMC3 SLMAP PRRC1 FLNA DHX9 TGFBI GGCT ACTN4 PNN ELMO1 MVP TRPC1 CNNM3 METTL3 TUT4 SAV1 BCAR1 H2BK1 SERPINH1 PISD ATP5F1E FGG ACAP2 ALB PROM1 CALU ELOVL5 COX15 TOR1B SLC25A5 TTLL5 STIP1 SERPINB1 NUP205 COL18A1 ARHGEF3 POLR1C HLTF PSMB6 NUDT19 GSN SLC39A4 EFTUD2 DNAH12 COPS7A IDH1 CAB39L TMX2 MRPL33 ORMDL1 CDC50A PDCL3 GNPAT MDH2 PEG10 GNB2 NDUFB3 COBL ULK3 PAK4 SLC16A3 IGF2R MZT1 TGS1 MSI2 ARHGAP18 EPHA2 CERS3 SBF2 NUCB1 CEP192 PAQR7 SNRPB GPC3 SPTY2D1 TRAF7 PRPF8 DOCK4 ACLY PTPMT1 MUCL1 NES DNM2 ASCC1 TPX2 PTPA PSMC3 EIF2B4 EIF3E ZNG1F USP34 SERPINA5 DLG3 EMILIN3 SLC25A1 HSPE1 HDAC1 MGME1 SMIM20 RPL4 COX5B COX5A BCAS1 HNRNPD RTN4RL2 CSN3 EIF2S3 EIF4A1 PTCD1 MANF ZNFX1 IER3 KRT8 ATAD2 RAD21 HSP90AB1 OSGIN2 STT3B ID2 RALY RFC5 PPP2R1A PCMT1 MAP4K4 RPS15A ARG1 N4BP2 KAT7 DCAF15 BAZ2A TRAPPC11 SF3B5 ARHGEF26 DHRS2 SLC2A1 SVIL COX7C BTBD2 TRRAP WDR3 ITPKC TBC1D16 FASTKD2 ZNF655 PYGB TRIM11 NPEPPS CLCN3 MCU RNPEPL1 SLC35E3 ANXA2 POLR1B HLA-A DCLRE1B RAN SLC35B1 CSTA ELFN1 PSMD14 SARAF RERE ADIPOR2 EXT2 NOP10 KIAA1586 SCAND1 TBC1D7 CRNKL1 TNPO2 NCKAP1L STT3A BRIX1 MICU2 FNIP2 RPLP1 IL32 MCM7 SCNN1A BAG6 STOML2 NREP RPL11 ABHD4 CAPN1 HNRNPAB CORO1B C20orf204 MVB12B SLC30A6 TKT MRPS28 AIG1 CDK1 WDR33 UCHL1 TMC6 PLSCR3 GCC2 PSMD8 SATB2 OSBPL2 TXNL4A UGGT2 GNAI2 RBL2 SLC25A13 ATP6V1A TMED10

Column: 12967_2023_4821_MOESM4_ESM.xlsx-HEPG2mutations-Hugo_Symbol
Genes (342): ATRN FAM124A SASH1 EFNA5 TACR1 NRCAM BLTP3A GOLGA6L4 WDFY4 MT-CYB SULT1A1 CADPS ZSCAN5B COPG2 KIF1A TNS2 TOP2B ADAMTSL3 ARHGAP27 SHROOM3 NOP53 WASHC4 CLASP1 AMOTL1 ADSL POLI HGH1 KDR ADAMTSL2 NCAPD3 LAMP1 RGPD3 HIVEP3 LILRA1 SMCR8 GPSM1 PCDHB2 DENND3 LIMD1 MUC12 DZIP3 ZNF592 ICE2 ZBED4 RECQL4 CFAP100 MAP4K3 TTLL7 OR8U1 COL20A1 C14orf132 PIEZO1 ELP5 SLC25A5 CNTN6 INSL4 KRTAP13-3 POR MFSD2B DEPDC4 SRBD1 CEBPA CDH22 ABT1 DVL1 C5orf63 GJA3 ZNF714 TRANK1 FLRT3 LCE1F PIK3R2 GPC6 AIMP2 KCTD17 DPP9 ZC3H15 DGCR8 HELT RYR2 MT-ND3 NR4A2 PPP1R3G LPIN2 PRDM15 CPD RBL1 SEPTIN12 OR5H6 LIMK1 RNPC3 LRRC27 VPS39 KDM5B AGXT2 DUX4 ZNF33B MAPK13 TNRC18 CFAP99 ZNF300 MYLK2 RGPD4 CEP295 ADGRB2 PTPRH PARD3 KRT1 DNAI2 PLXNB1 EFCAB14 SEMG2 CLIP4 SYCP2 FAM90A26 CYP26C1 GPR39 ASXL2 TAS2R45 FRMD7 GIGYF2 GABRG1 ANKDD1A PTAR1 CCL4L2 TRIM50 SCNN1G RIPK4 THADA PREX2 FLG ARHGAP40 ETFB C3 CPA3 FZD3 DNM1 BMPR1A MUC16 ADGRG7 LILRB4 AMT SPTBN2 GXYLT1 HEBP2 PRB3 VWC2L SARM1 ZKSCAN5 VSTM2A TSNARE1 CFAP54 SYNE2 TAS2R19 PRKDC KIAA0586 TMEM114 NRAS VIT IGF2R EFTUD2 ZNF2 HERC1 PLTP ZMYM4 TAS2R9 PLXDC2 FOXO1 STARD9 FMO4 TMPRSS3 LTBR CLUH PCF11 THBS2 CACNA1D SLC4A10 USP2 PALLD ITGB3 ZFC3H1 MUC5B USP17L10 OR1N1 ERBIN MYH9 ACOX3 ZXDA WNK2 CNGA3 RUSC2 KCNT2 KLF18 KIR2DL1 ATM LEP TRAK1 CAPS2 KALRN OR3A1 L2HGDH MUC3A TMUB1 OR4C46 HECTD1 CGB7 NBPF26 OR9G1 TAF5L CACNA1H E2F6 E4F1 KLF14 MPHOSPH9 CUBN SUSD2 PRDM1 BTAF1 ADAMTS20 PLA2G4E GOT1L1 CNNM3 SAMD4A ZNF534 SOWAHB TERF2 HGSNAT LILRB1 KAZN KLF8 PRDM2 IFNLR1 ZSWIM9 ZNF609 NRIP1 ANKAR BANK1 XRN1 NEK8 OR2T4 ELAC2 USP43 STK11IP KCNK4 IDUA PCSK5 HEPACAM2 SCUBE1 TMTC1 EPPK1 SAV1 SLC39A4 CRLF2 BRDT KIR2DL3 TMEM168 ZCCHC24 CD19 SLC60A2 PMP22 GABBR1 AKR1C3 BCAR1 MAP1S LRRC1 HNF4A AATF GPATCH8 ZNF804B TBC1D3B SCRT1 MRPS9 MAP3K13 PTPRZ1 PUS10 NLRP12 SYNE1 ELK3 GP1BB FNBP4 FLNA PHF12 NBEAL2 AADACL4 LILRA6 TCN1 MFSD11 MUC5AC CUL9 KRTAP10-2 HMCN1 ENTPD4 ERVW-1 MYO15A PLEKHG5 CCDC187 CDH2 GANAB DNAH12 CNTN3 TENM4 DPRX SIRPA MT-CO1 AQP1 PRAMEF18 LYPD6 RAPGEF3 SYNPO2L TTN C2CD3 CHPF2 GK5 WNT10A SMC5 TMED3 GOLGA6L9 NIPBL CARNS1 TNPO2 FAM47C CEP170B MYRFL ATXN7L1 LRP2 PDPR WDR18 CRISPLD1 UBE2W C1orf167 LACTBL1 ALDH1A2 MOXD1 TNFRSF1B BCOR SAP130 FAM236C GCNT2 TNNT1 COL1A2 CFAP46 NME4

Column: 12967_2023_4821_MOESM4_ESM.xlsx-HEPG2mutations-Structural_Relation
Genes (5): PAX3 ALK CIC PLAG1 RARA

Column: 12967_2023_4821_MOESM7_ESM.xlsx-Uniprot_Human_peptide-Mapped_Genes
Genes (283): ABCA6 DHX38 HSPB8 ZNF280B NDUFC2-KCTD14 CDC50B KBTBD7 KRT77 SFPQ HPF1 CSNK1E KRT16 DYNC1LI1 HS3ST3A1 NCOR2 MRFAP1 DYNLL2 ATL1 POLR2J3 TCF12 VAMP3 ANK3 DDAH2 CLTCL1 SMARCA4 KLC4 ANO5 H4C7 DUSP7 TUBB6 HSPA2 RAB1B KRT17 SLC25A6 AKR1C2 TMED4 SERPINB4 ACACB YY1 SAR1B ADGRA2 BTG1 RPL26L1 MYO1D PAPSS2 SETSIP SCN9A WASF2 DCAF4L1 HNRNPA1L2 PRMT8 KRT26 CASP12 TIAM1 LSM14B MTA3 ACOT1 ALK YES1 DDX3Y KRT13 HMGCS1 PGK2 HNF4G JAKMIP3 KDM5D NCKAP1 SIK1 EIF5AL1 APOBEC3D SNX12 PSMA8 ARL5C HNRNPA1L3 SPOPL CSNK1A1L UBE2NL HPR FUBP1 HSP90AA1 H2BC9 SMARCA1 AKR1C3 TRAPPC8 ELMO2 H3C12 GSPT2 SLC25A30 GOLPH3 UBE3A ELOVL7 PABPC3 TFCP2 YWHAH DENND4A SLC4A10 HACD2 DNM3 ZNF366 TBX2 BTBD1 PSMD4 RABL2B SLC6A8 KRT2 PRKCZ SLC16A7 SOS2 CAMK1D PIP5K1A UQCRFS1 NR2F2 TRIM33 DLG5 RILP SATB1 DYRK4 GMPR2 UQCRH DYRK1B NME1 HLA-G KANK4 DSG3 JUP HBD MBNL1 USP9X TYW1 KIF1A PRMT3 EFTUD2 MYO1A TMEM183A CTNNA2 SRSF12 PRSS3 METTL2A KRT3 EFL1 DDX19B CREBBP TNPO1 FOXQ1 PKLR MTMR2 BTF3L4 MOB1A PRPSAP1 GNAZ KRT76 TAF1L SOHLH2 ROCK1 CELF1 NAPB HDAC1 CCNB2 ALDOC KRT78 PLEC HSPA1B G3BP1 OSBPL1A CTRB2 YY1AP1 SULT1A1 CTDSP1 SEC23A PTPRM TOP2B CARD16 EIF3C PCBP3 SEC11A ATP2B4 C4B_2 PSMB5 CHN1 LMBR1 APOBEC3F BTRC FN3KRP RBM14 TAF15 RUMY2 TRPV5 SEC14L5 ARHGEF5 DDX50 CAB39 RBM4B EIF4A2 EHD3 ATP6V1B2 ATP6V0D2 LDHB TTC21A KCNK4 ADH1B MZT2A ORM1 PITPNA ABCC11 AP1M2 NDFIP2 KRT6B FBL TYK2 AGAP9 MTHFD1L NR2C2 KRT28 ANP32A RALB PLD2 MORF4L1 SPTB YWHAE HOOK1 ALG10B SLC47A2 PPP4R3C SNRPN SHKBP1 STXBP5L S100A7A POLR2G ABCF2 HSPA4 CDK18 RPL36AL SLC52A1 SEC61A2 AHCYL2 CLIC1 COPG2 SNRPA SEC24B EIF2S3B SH3BP1 MYO1B RHOA FNIP2 PLEKHA1 DDX17 APOBEC3A SBF2 PTBP2 CDK6 SNX25 ITPKB ASAP2 IQGAP1 TMEM184B AKR1B10 YWHAB RASA4 SERPINB3 RAB35 MYL12A PRDX4 PPP2R1B GSS GK3 PRKAR1B BHMT2 ACTR3B TUBG2 ACSL5 STK26 SLC2A14 ZNF143 FBXO6 ACTG1 ZNF248 CYFIP2 UGGT1 HDGFL3 PPP2CA CRKL RPL3L ITPR1

Column: 12967_2023_4821_MOESM7_ESM.xlsx-HepG2_DB_peptide-Mapped_Genes
Genes (316): YY1 NCKAP1 CAB39 PLEKHA1 KANK4 SLC2A14 DDX17 CTNNA2 PTPRM TTC21A KRT13 EFL1 SMC5 PPP2CA BTF3L4 UBE3A ACTG1 KRT76 ZNF248 FN3KRP DDX3Y PRDX4 POR SOHLH2 RAB35 PSMA8 SYNE2 GK3 AHCYL2 KLC4 GSPT2 SEC61A2 PSMD4 ANK3 MTHFD1L ACSL5 RASA4 PIEZO1 DENND4A KLF18 DDX50 ROCK1 CNNM3 ABCF2 SEC23A DUSP7 MYO1B PIP5K1A BHMT2 RUMY2 ABCA6 NDUFC2-KCTD14 RYR2 ANP32A YWHAH ICE2 SNRPN CELF1 ORM1 FLG NDFIP2 HNRNPA1L2 PABPC3 HSPA1B DLG5 IGF2R PLEC SNRPA S100A7A YWHAB MORF4L1 SCN9A THADA DYRK1B HNRNPA1L3 SLC16A7 VAMP3 TCF12 CDK6 MYO1A NCOR2 TAF15 HSP90AA1 KBTBD7 HNF4A ATP2B4 GOLPH3 RBM4B SLC4A10 ALK ABCC11 PPP2R1B RABL2B PKLR KRT77 BTBD1 TAF1L ARL5C NR2F2 RIPK4 SLC52A1 SETSIP ATM KRT78 ACTR3B SNX25 CREBBP COPG2 PLD2 ITPR1 ATP6V1B2 CYFIP2 AKR1B10 EIF2S3B HDAC1 HS3ST3A1 STXBP5L TNPO1 LTBR H4C7 VPS39 ASXL2 ITPKB FBL CRKL TUBB6 BCAR1 EFTUD2 SIK1 DCAF4L1 BTRC KRT6B CUBN UBE2NL KIF1A ADH1B CDK18 TRIM33 PPP4R3C SAR1B BTG1 G3BP1 LMBR1 SOS2 SFPQ CTRB2 CARD16 TMEM183A RALB MRFAP1 CLTCL1 C4B_2 MBNL1 RBM14 HACD2 RILP HBD UQCRFS1 TBX2 SLC47A2 YWHAE ATL1 GSS ALDOC TMED4 ZNF143 KRT26 APOBEC3A ADGRA2 DYRK4 KDM5D SATB1 AKR1C3 APOBEC3F DSG3 SEC24B ALG10B UGGT1 TERF2 KRT3 MZT2A TYK2 PRMT3 SMARCA1 SERPINB3 MOB1A AP1M2 PSMB5 TRAPPC8 SLC6A8 DYNC1LI1 TFCP2 ANO5 SPTB AKR1C2 NRIP1 HSPB8 GMPR2 DZIP3 CASP12 FBXO6 KCNK4 DYNLL2 RPL3L HDGFL3 YES1 CSNK1E PRKAR1B MTA2 SNX12 KDM5B METTL2A GNAZ C3 PRMT8 PGK2 HSPA2 DNM3 RHOA SPOPL SBF2 EIF5AL1 NCAPD3 STK26 FOXQ1 PRKCZ SHKBP1 ZFC3H1 ZNF366 FNIP2 KRT16 APOBEC3D H2BC9 TMEM184B RAB1B ELOVL7 HLA-G KRT2 CPD TOP2B POLR2G LDHB MTMR2 DDAH2 NBEAL2 OSBPL1A CAMK1D HPR LSM14B SULT1A1 RPL36AL TIAM1 PTBP2 AGAP9 PCBP3 MUC5AC KRT28 SEC11A JAKMIP3 PRSS3 RPL26L1 EIF4A2 PRPSAP1 CEBPA H3C12 MFSD11 FOXO1 JUP XRN1 MYH9 DPP9 NME1 IQGAP1 MYO1D NR2C2 PITPNA CHN1 UQCRH SLC25A30 ETFB SRSF12 SEC14L5 CLIC1 ATP6V0D2 SH3BP1 ASAP2 YY1AP1 HSPA4 EHD3 SMARCA4 CDC50B WASF2 ACACB CSNK1A1L ZNF280B TYW1 PAPSS2 MYL12A HPF1 USP9X TRPV5 NAPB HMGCS1 KRT17 ACOT1 DHX38 TUBG2 FUBP1 POLR2J3 CTDSP1 CLUH EIF3C ZNF585A HOOK1 CCNB2 ELMO2

Column: 12967_2023_4821_MOESM7_ESM.xlsx-COSMIC_DB_peptide-Mapped_Genes
Genes (1114): ASTN2 H3C12 PLA2G6 OSBPL1A STMN1 LRP1 SH3TC1 CRKL KIF2A ITCH CREBBP CCNB2 GAS2 PIEZO1 ORM1 NOC4L SF1 POGLUT3 HBD PPP4R3A DHCR24 RAD54B LAMA5 GOLPH3 RIPK4 EML4 ENY2 PHYHIPL PRRC2B PSMB7 DNAJC16 TTC21A KRT17 SND1 PKLR RASAL2 AMOTL2 PRF1 ZNF486 SMC2 DGAT1 HS2ST1 ZFX GPX1 UNC93B1 ACBD5 CIB1 ZMYND8 NPLOC4 INTS8 PRSS37 ANPEP ACOX3 CAND1 PSMD12 KDM6B EXOC4 HSPB8 IPO8 PPP2R1B THRAP3 ZSWIM1 ARL5C NUP93 USP13 NISCH NLE1 ACADM PATL1 ZNF451 N4BP1 APOC2 ACOX1 COG1 SH3BP1 APMAP USP14 ENPP1 LATS1 ASPM IWS1 JAGN1 COPZ1 CAMK2N1 VPS13C UCHL1 SBF2 PLA2G15 ACAA1 CTNNB1 MEN1 MFSD11 FBXO3 UBXN7 SDHAF3 PPP5C ASXL2 ZBTB40 SULT1A1 FN1 LMAN1 PGC RIC8A CERS2 ATP6V0A1 ACACB FBXO7 DROSHA AQP3 HMMR BLZF1 HERC3 EID2B ZNF675 TOMM6 TTLL5 ZYG11B ABRAXAS2 MYO1B SEZ6L2 UCKL1 PIP5K1A CCDC59 NRXN1 RNF123 TYMP SPOPL CSTF1 AHCYL2 ANO5 CDC20 PICALM GLE1 RERE AFDN NAA15 LDLR GAMT VPS13B PARL BRIX1 GDAP2 MCM2 THOC2 STXBP3 DNA2 DZIP3 MYO7A EVI5 CKAP5 MED24 ARID4A CPLANE1 HTT DENND4A MXRA5 STT3A TIMM10 TBX4 MOB1A PAQR8 UBE3A IL6ST NFYC PANK2 CCS RAB1B CNNM3 CASP12 MPV17L FIGN LDHB ATR MAL2 RNASET2 SLC39A4 ZNF318 NCSTN MBTPS2 LITAF ABCC6 CCNE2 SPATA20 SERPINB4 U2AF2 ST3GAL2 PLEKHG3 KRT26 TRIP13 CEBPA FREM1 PDHB CRABP2 POP5 GOLGA4 SNAPC1 SLC2A9 METTL25B TSC1 IMMT ADCK1 DNAJB11 GNAZ TMEM128 WASF2 FLNB DCXR RHPN2 DDX24 GIPC1 UQCRFS1 HNRNPA1L2 WDR82 TTC38 MAD2L2 NGEF ZSCAN25 TMEM94 SHOC2 CYFIP2 ANAPC7 CEBPB MIMS1 IPO5 FBXL4 CERS3 PPM1G SLC47A2 MCM3 PBRM1 PRDX6 DLG3 DDX21 ABCB6 SDCCAG8 RPUSD4 YTHDC2 DHX38 NUP133 SPICE1 KLHDC3 SESTD1 GPNMB MADD SEC23A CRAT EPHX2 FRMD6 AKAP11 HNRNPC JUNB DIABLO TAOK2 YWHAB BRD8 MARCHF5 APC FAM162A BMS1 HEATR5B AXIN2 NUDT21 NDFIP2 RILP SKIL KIAA1549 ELMOD2 PNP MAP2K7 URGCP TRAF7 H2BC9 ABT1 PTPRG WEE1 ARHGAP26 APOBEC3F RNF111 SLC38A1 MRFAP1 C4B_2 DCAF15 SVIL LPAR6 AMFR PSME2 MALT1 DCAF5 TBK1 METTL8 PSMA4 PISD TAPT1 KRT16 SNTB2 DDX6 RABGAP1 YWHAE HSP90AA1 H1-2 USP22 VPS54 PPM1B VPS4B SPTB HAT1 KNL1 CMTM4 ROCK1 ETV4 PROSER1 SLC25A28 LRIF1 SEPTIN9 PEG3 IDH3A AHCTF1 PBK RINT1 AKAP8L NCKAP1 THADA KCNK4 OPN3 SEC11A FAM171B CP PARP8 POTED CHN2 CLDN6 PSME4 GATC BTF3L4 CYP3A5 TOPBP1 CISD1 LACTB KHDC4 SIK2 SATB2 MTCL1 LMNB2 GPAM BTBD1 NARF BTG1 QSER1 ITFG1 IREB2 CCDC183 KIAA1586 NUDC KIF3B BLOC1S4 FBXO6 ACSBG1 RNF103 RASA4 TMEM147 SLC25A16 RFC2 ACAP1 FASTKD2 RDH13 MORN1 CNPPD1 NDRG1 SLC6A11 VPS39 ATP6V1B2 CES2 VEZF1 STS GOLGA2 CPD FNIP2 STXBP2 CLTCL1 HNF1A MPHOSPH10 CTNNA1 ADNP SEC61A2 ZFR HJURP LONRF3 NPC1 NECAP1 PRKAR1A CHORDC1 HNRNPM NONO CENPB SYNE2 HPN SLC38A7 FAT1 ACOT1 ITPR1 ZNF383 BAG4 PUF60 EPS8L1 MROH1 HSPA2 CUBN WDR33 BHLHA15 CDC25B BRCA1 CTRB2 BSCL2 LRRC42 ABHD12 TMCC1 PCBD1 HERC2 RNASE7 KRT77 TMC6 ATP6V0D2 PIPOX GPC6 HIGD1A KIF1A KANK4 HAUS1 NME7 USP9X FAF1 MRPL37 ABCA6 BNIP3 MIGA1 DST HLA-B TFCP2 RNF114 RPP40 BHMT2 MBNL1 HPD SAPCD2 ARL17B FOXO1 UQCRH SUCO ATIC NECTIN1 PRMT1 ARAP1 XYLB LRIG2 AGTRAP SNX4 ATXN7L3 RIF1 CDC37 NUP98 PAPSS2 DIP2B TRAPPC8 SERBP1 ZFC3H1 PSMB5 DCAF11 NDUFC2-KCTD14 RWDD1 FLG SRSF3 SMC6 DDA1 LPCAT4 PIK3C2A COLGALT1 MCM10 AKR1B10 ST6GAL1 UCK2 GREB1 SMC5 SLC25A30 APAF1 TMED10 POGZ ANKRD12 NBPF1 GRHPR PCBP3 SLC12A4 NBEAL2 DDX3Y DDX19B CLPB CEP104 HNRNPF ZC3H14 TSG101 MTTP ETFB APOC3 NRDC CALR NLRP6 RB1CC1 CAVIN1 DAPK3 MSH3 NDUFV2 ING5 C1D ASCC3 SNRPN PSMD2 HDAC3 PGK2 EIF3F BCS1L RAB11FIP5 PSMD11 KDM5D GMEB1 IPO7 GNB1 ZFYVE26 SBNO1 CETN2 RPS6KA3 PRDX4 SSBP1 RPL36AL HSF2 MBD3 BPTF SPAG7 IRF2 SOS2 METTL9 DCTD TEP1 MYRF STK26 RNASEH2A L3MBTL4 CYP27A1 PRR12 COQ3 DPP9 NEU4 GMPR2 MMP17 TMEM9 AKR1D1 BRCC3 CACNA1A ARHGEF5 ALK SESN2 ADNP2 IFNGR1 HDGFL3 RAB25 SPATA7 ARID2 PSMD4 TAF15 CFB POLRMT SLC16A7 ALKBH7 RGL1 DHX36 COPG2 BMP2K SYNCRIP OBSL1 TRIM33 AP1M2 HK2 CDK6 EIF2S3B TIMM13 CKAP4 NR0B2 NAV2 POLR2L DOCK5 TOR3A TRIM26 SLC4A10 CSTB MYO1A OCA2 AAMP SETD1B RTKN2 KNTC1 MFSD8 UTP20 AXIN1 STXBP4 SLC7A11 HOOK1 DUSP3 DNAJA2 RUMY2 TTC8 TMEM183A RRAGD FNTA PLP1 ZSWIM3 MLKL COX6B1 KDM3A PSMC3 POLR1A UBE2D3 VWA1 SLC6A8 C3 PLEC SPCS3 OLFM4 TGFBI GSS MAT1A KRT82 E2F4 CPQ ITM2C ACTG1 CHST15 SH3GLB1 CARD16 DHODH HELZ IQGAP1 POLD2 RAD23B MRPS33 EIF4E ALDH16A1 CDC50B TXNL4A ZNF248 ABHD16B FOXQ1 PINK1 ALDOC APOBEC3D MAD1L1 SLC37A4 ORMDL1 SCARB2 NUDT19 ECHDC1 BCL6 AACS CLIC1 ERLIN1 CDC40 SELENOI HACD2 H1-4 KRT2 VPS29 ANK3 EIF3C STXBP5L FRYL CLSPN NCAPD3 STIP1 ALB INTU MYL12A DNAH12 ANKS1A PARPBP ARFIP2 DSG3 API5 SHQ1 KBTBD7 NDUFA12 MYO9B G3BP1 CCDC82 ATP6V1C1 GBA2 HERC4 LEMD2 KLHL11 MAP4 ZNF518B MRPS17 MCFD2 CHPT1 LTBR STARD7 TP53 ZNF106 HSPA4 RAB7A CDS1 ATM DNM2 SHKBP1 NARS1 RBM39 PDXDC1 PRSS3 HSPA1B MTHFD1L FBXO17 ZBTB11 GPAT4 KCNAB2 TRPV2 PSME3 SAR1B AHNAK PSMA6 GDI2 MDM2 DHRS2 MTHFD2 ANP32A CEP44 AASS KRT76 HS6ST1 ARMCX4 WTAP PLS1 TMEM234 PAICS TCAIM COBL TBC1D22A DOCK4 SMARCB1 MARCHF7 FBL MVB12B UBE2J1 RNF213 UTP4 SHMT2 MICU2 NAPB XRN1 CWC22 SNRPA MCTP1 CHTF8 CKMT1B KCNQ3 PUM3 MYO9A ERRFI1 MTO1 IDI1 PLD1 ODF2 FUBP1 CLCN2 KLB TBC1D9B ASB6 MELK TTC27 PSMA7 MYBBP1A SNRK DDX49 NRIP1 ZMYM4 NREP PODXL AFF4 DAB2IP ACTR3B CROT GLUL TYK2 ABCF2 FOXI2 NR2C2 PKP3 WFIKKN2 GLMN GLRX3 CLUH KRT28 MPV17L2 XRN2 RPL26L1 EEF1AKMT4 GPN3 DHX37 WDR43 GNB2 EIF2AK1 SEC16A MLXIP DHRS1 GTF3C5 ADH1B DNMT3A PPP1CC TRPV4 L3MBTL2 FBXO8 AMT PLEKHB2 EIF4A2 DENND6A MRPS22 SRPRB HEXA MTMR2 KRT78 TF SEMA7A PGGT1B TAF2 SETSIP RBM4B EIF3E TENT2 SLC35A2 CDK7 TONSL MYH9 DNAH17 COMMD3 RYR2 RBM14 MCM7 TIAM1 PSMB6 PLXNA2 TLK1 ANGPTL8 MTX1 KLHL23 TOP2B TELO2 CHD8 TTC13 LCOR TRIP4 YIF1B SRPRA IDH1 BRD4 MACO1 SPEN ARMC6 TRMU AHSG DYNC1LI1 TRMT112 CST6 MAN2A1 CCDC88A NME1 WNK2 BAIAP2 ELOVL7 NUFIP2 RALY KHDRBS3 SMPDL3A ATG5 AKR1C2 CTNNAL1 TIPARP KPNA4 CHKB SLC29A1 SLC35E3 TMED4 DDX27 IGF2R OGFOD1 FANCI ALDH3A2 CHEK1 CDT1 PITPNA TSC2 ERCC5 PDE8B KICS2 ZNF594 ICE2 TRIM37 TMEM245 MLH1 FAIM SEPTIN2 ALG6 DUSP6 TPD52 FBXO38 FABP5 ZNF3 TUBB6 CHD1L NF1 EPHA2 CRNKL1 HSPH1 TTC7A LRRCC1 WDR90 CSNK1A1 TUBG2 SPCS1 S100A7A ARHGAP17 PYGL HYCC1 PHACTR2 DDX17 APOBEC3A DCAF1 STK11IP DLG5 BABAM2 EFTUD2 TBCK GK3 PDRG1 PRPF6 CHCHD6 TMEM33 ADGRA2 ACLY SPTBN4 TRAPPC4 CACNB4 HMGXB3 SERPINA7 POR ARL14EP OAS3 GRK2 PATJ SPTLC2 HPF1 CEMIP2 CORO1B G2E3 AP5Z1 RSL1D1 KRT6B EMILIN3 RPL14 RCBTB1 SEC14L5 CD99 ORC2 SRXN1 FN3KRP PIGT PSMF1 KRT3 RRP1B LMNB1 PTPA SORD GTPBP10 PJA2 LPCAT1 ENTPD6 KIAA0586 TNRC18 PHF19 RAB35 LYNX1 MIEF1 PUM2 ADIPOR2 EXOSC10 CMIP IPMK CAMK1D KLHL27 UBR3 GYS1 EHD3 SETX KIFC3 SFXN4 KLK7 PPP2R2A GGPS1 PIP4K2C CD55 ASAP2 DPYSL2 CORO1C UGGT1 CNOT9 TAF4 S100A12 PAK4 PPP3CA SLC30A5 KDM5B EHBP1 MUTYH TGS1 ZNF90 CTBP2 DMD SEC23IP PEA15 POLR2G ZXDC TBX3 CELF1 RSAD1 GMNN ABCC11 TERF2 LZTR1 SMYD3 STAG2 ALG10B A2ML1 TBC1D7 C11orf24 UTRN PRDM16 TMEM125 TMEM101 HYOU1 SRC HACL2 BCAR1 INTS4 NUP214 CCDC121 BTD SYTL2 XPOT EEF2KMT OGT RB1 NUF2 EIF2AK2 SCN9A ZBTB12 SRSF12 SCYL1 PKN1 SUOX CENPN MAN1A2 HNF4A PPCS SLC22A23 MTG1 ARHGAP1 AP1G1 DLGAP5 PANX1 WDR11 CAPZA1 EFL1 PDCD6IP MTA2 MID1IP1 MAPKAPK5 ATL1 OPA1 KRT13 FOXJ1 H4C7 FTCD HNRNPA1L3 MYO18A MFN1 ATP6V0A2 DCAF4L1 NOA1 MGME1 UNG SPATA3 CLK3 ITPKC HECTD4 NCOR2 RBL2 SBF1 LNX2 MYO10 CCNL2 DCLRE1A SMARCA1 CTNNBL1 PTBP2 HDAC1 ATP2B4 TDG NTPCR TEX10 ACSS2
